Paper: PMC7332757
Gene lists read by software from the paper's tables and supplementary files (Rummagene). Names were converted to human gene symbols, whatever the organism studied; row order is not kept.

Column: fbioe-08-00588.nxml--Gene_symbol
Caption: those genes. We selected genes in DEAD-box (DDX) RNA helicases family for further screening (**Table 1**)  Protein–protein interaction network statistics of differentially expressed genes in DEAD-box helicase (DDX) family between osteosarcoma tissue and adjacent normal tissueDDX56DDX54DDX55DDX5DDX31DDX6DDX27DDX11DDX10DDX3XDDX1DDX17DDX20DDX12PDDX49
Genes (14): DDX1, DDX10, DDX11, DDX17, DDX20, DDX27, DDX31, DDX3X, DDX49, DDX5, DDX54, DDX55, DDX56, DDX6
